Paper: PMC4789788 (part 1 of 2)
Source: Rummagene, which extracts columns of genes from supplementary tables. Genes are given as human symbols even where the study used another organism, and not in the table's order.

Column: srep23035-s2.xls-Supplementary_Table_S3A-Supplementary_Table_S3A_ER-MRTPs_in_the_ER-MGIN_in_breast_cancer
Caption: Supplementary Table S3
Genes (367): A2M, AACS, ABHD17A, ACTL8, ACTN1, ACTR6, ADAM12, ADAP2, ADGRL4, ADH1B, ADIPOQ, AKAP12, AKR1B1, AKR1C1, AKR1C2, AKT3, ANXA1, APLP1, AR, ARF1, ARFGEF2, ARHGAP15, ARID5B, ATF1, ATP5MC2, ATP6V0D1, BCL11A, BRD4, C1R, C1S, C3, CAD, CAV2, CAVIN3, CCDC25, CCL19, CCND2, CCNL2, CD247, CD46, CDC34, CDH11, CDK17, CETN3, CFH, CFI, CHCHD7, CHMP5, CHRDL1, CIDEA, CIDEC, CILP, CLEC2B, COL14A1, COL3A1, COL4A2, COL6A3, COPA, CPVL, CRISPLD2, CRK, CRYAB, CSE1L, CTSK, CXCL12, CXCL9, CYP1B1, DEAF1, DOCK2, DPT, DPYSL3, DSCC1, DSE, DYRK2, ECM2, EFR3A, EHMT2, EIF4E2, ELN, ELOVL1, ENPP2, ERI2, EXOC1, F13A1, FABP4, FABP5, FAM13A, FAM20B, FAP, FAS, FASN, FASTKD3, FBLN1, FBLN2, FERMT2, FLRT2, FMR1, FRZB, FUS, FXYD5, FXYD6, FYN, FZD4, FZD7, G0S2, GABRP, GANAB, GAR1, GCN1, GEM, GGA2, GGCX, GLS, GNG11, GPD1, GPM6B, GPNMB, GPS2, GPX4, GPX7, GRAMD2B, GRPEL1, GSN, HACD3, HAGH, HEATR1, HECA, HEG1, HGS, HHAT, HMG20B, HNRNPUL1, HOXA5, HSD17B11, HTRA1, ICAM2, ID3, ID4, IDO1, IDUA, IFT57, IGF1, IGFBP2, IGL, IL1R1, ISG20L2, ITGA7, ITIH5, ITM2A, JAM2, JAM3, JCHAIN, KCTD12, KIT, KLF11, KLF6, KLHDC3, KLHL2, KRT14, KRT5, KRT8, LAMA2, LAMB1, LARP1, LDB2, LETM1, LGALS3, LHFPL6, LMO2, LPAR1, LPIN1, LRP1, LRRC15, LSM5, LTBP2, LTN1, LUM, LY96, MARCHF7, MARF1, MCUB, MDFIC, MED13L, MEF2C, MEN1, MFAP2, MFAP4, MFAP5, MIA, MME, MPHOSPH8, MRPL13, MRPL15, MRPS18A, MRPS28, MT1X, MTO1, MTUS1, MXRA8, NBEAL2, NBPF10, NDN, NDRG2, NEK7, NINJ2, NIPBL, NOL11, NPM1, NRN1, NSFL1C, NTAQ1, NTHL1, NUP54, NXN, OLFML1, OMD, OPA1, P2RX4, P4HTM, PALMD, PAXBP1, PCBP2, PDGFRA, PDGFRL, PELI1, PHACTR4, PHF11, PI4KB, PIAS1, PILRB, PKP3, PLAUR, PLEKHF2, PLIN1, PLPP1, PLPP3, PLSCR4, PLXNB1, PMS1, PNRC1, POGK, POLR3C, POLR3K, PPP1R1A, PPWD1, PRKCD, PRKD3, PRNP, PROS1, PRPF18, PRRC2A, PTGER4, PTN, PTOV1, PVRIG, RAD54B, RAE1, RARRES1, RARRES2, RASL12, RBM4, RBM5, RBM7, RCHY1, RECQL, REXO2, RFNG, RGL1, RGS2, RMDN1, RND3, RNF111, RNF144A, RPL10, RRS1, SAC3D1, SCPEP1, SDC1, SERF2, SERPINE1, SERPINE2, SERPINF1, SFRP1, SFXN1, SGCE, SHB, SLC17A5, SLC2A4RG, SLC43A3, SLC44A4, SLC5A3, SMARCA2, SMC3, SNAI2, SNRNP25, SNRPB, SOBP, SOD2, SORBS1, SORBS3, SOX10, SPHK1, SPOCK2, SPON1, SPON2, SRPX, ST3GAL1, STAMBP, STAT3, STAU2, STX7, SVEP1, SYNM, TACC1, TAX1BP3, TBC1D17, TBX19, TCF7L2, TFRC, TGFBR2, TGS1, THBS2, THBS3, TIMM44, TLE3, TLE5, TLN1, TMEM123, TMEM132A, TMEM168, TMEM204, TMEM70, TNS1, TOMM22, TP53I11, TPM4, TRAPPC6A, TRMT11, TSPAN7, TUBB6, TUG1, TXN2, TYW2, UBE2E3, UBE2G2, UBQLN2, UBXN7, USP3, USP7, VASP, VPS13B, VRK1, WIPF1, WSB1, WWP1, WWTR1, YWHAE, ZCCHC24, ZEB1, ZFAND6, ZFYVE16, ZKSCAN1, ZNF430, ZNF432, ZNF688, ZNF7, ZNF706

Column: srep23035-s2.xls-Supplementary_Table_S3A-Unnamed_1
Caption: Supplementary Table S3
Genes (375): A2M, ABI1, ABL1, ACIN1, ACKR1, ACTB, ACTN1, ACTR6, ADAM12, ADH1B, ADIPOQ, AEBP1, AIDA, AIMP1, AKAP12, AKR1B1, AKR1C1, AKR1C2, AKT3, ALDH1A3, ALDH6A1, ANXA1, ANXA4, AP1M2, AR, ARF1, ARF4, ARID5B, ARL4A, ARL6IP1, ARMC1, ATP5MC2, ATP6AP2, ATP6V1C1, ATP7A, ATR, BAG1, BAZ2B, BTAF1, C1S, C7, CAPNS1, CAPRIN1, CAV1, CAV2, CAVIN1, CAVIN3, CCND2, CCPG1, CCS, CD19, CDC73, CDH11, CDH3, CFD, CFDP1, CFH, CFI, CGA, CH25H, CHCHD7, CHRDL1, CILP, CLDN3, COL14A1, COL6A3, COL8A2, COPA, COX17, CRIP2, CRYAB, CSE1L, CSF2RB, CTBP1, CTSK, CX3CL1, CXCL12, CYP1B1, DAB2, DCN, DCTN1, DDR1, DEAF1, DNASE2, DNM2, DPM2, DPYSL3, DROSHA, DVL3, DYRK2, ECM2, EIF2S3, ELN, ELOC, EMP1, ENY2, ESPL1, ETV5, F13A1, FABP4, FABP5, FABP7, FAM20B, FAS, FBLN1, FBLN2, FBLN5, FEN1, FEZ1, FGFBP1, FHL1, FLRT2, FMR1, FRZB, FZD7, G6PC3, GAA, GABRP, GAPDH, GBP1, GDE1, GEM, GGCX, GLS, GNA11, GNG11, GOLGA2, GPAA1, GPM6B, GPNMB, GPX4, GSN, GSS, GZMK, HAGH, HERC2, HGS, HLA-E, HNRNPC, HNRNPUL1, HSD17B11, HSPBAP1, HTRA1, ICAM2, ID3, ID4, IDO1, IDUA, IFRD1, IFT38, IGF1, ISLR, ITGBL1, ITM2A, JAM3, JUP, KCTD12, KLF10, KLHDC3, KLRK1, KRT17, KRT5, LAMA2, LAMA4, LAMB1, LDB2, LGALS3, LGALS8, LITAF, LMO2, LPAR1, LPCAT3, LPIN1, LPL, LRP1, LRRC17, LRRC41, LSM5, LTB, MALL, MAN1B1, MAP4K1, MARCHF7, MBNL1, MED13L, MFAP2, MFAP4, MFAP5, MMP2, MMUT, MPDU1, MRPL58, MRPS12, MSN, MUC1, MYH11, MYLK, NBL1, NDN, NFYC, NPC2, NR4A1, NRN1, NUAK1, NUCB1, NUP133, NUP54, NXN, NXT2, OGDH, OMD, OPA1, P2RX4, P3H4, P4HB, PABPN1, PAWR, PCOLCE, PDGFRA, PDGFRL, PEA15, PFDN4, PI4KB, PIK3CD, PIKFYVE, PLD3, PLIN1, PLS3, POLR1C, POLR2K, PPIC, PPP1CB, PPP1R12A, PPP1R1A, PPP2R1A, PPP2R2A, PRKAB1, PRKCD, PRKCSH, PRKD3, PRMT1, PRNP, PROS1, PRPF4, PSAP, PSMC3, PTGER4, PTGIS, PTN, PTPRCAP, PTPRF, PUM1, RAB1A, RAE1, RALGDS, RAPGEF2, RARRES1, RBM5, RCAN2, RCBTB2, RCHY1, RECQL, REPS2, REXO2, RGL1, RGS2, RHOC, RIDA, RIOK3, RLBP1, RNF144A, RNPEP, RSU1, S100A10, SCARB2, SCPEP1, SCYL3, SDC1, SEPTIN11, SERPINB9, SERPINE2, SERPINF1, SERPING1, SFRP1, SGCE, SHC1, SIAH2, SIRPA, SLC29A1, SLC39A14, SLC43A3, SLC44A4, SLIT2, SLIT3, SMARCA2, SMARCC1, SMNDC1, SMS, SNAI2, SNRPB, SNX4, SOCS5, SPAG5, SPARC, SPARCL1, SPINT1, SPOCK1, SPOCK2, SPON1, SPTAN1, SPTLC2, SRPX, SSPN, ST6GAL1, STAMBP, STAT3, STAT4, STAU2, STK17A, TACC1, TACSTD2, TAX1BP3, TBL3, TCF7L2, TDG, TFAP2A, TFDP1, TGFB1, TGFBR2, THBS2, THBS3, TIMM44, TLE3, TLN1, TNFAIP6, TNFRSF1B, TRAPPC10, TSN, TUBB6, TUBGCP3, TWF1, UBA2, UBE2E3, UBE2G2, UCHL3, UPF2, UQCRB, UTP14C, VASP, VDAC1, VEGFC, VIM, VPS13B, VPS33B, VPS4B, VRK1, VWF, WDR11, WIPF1, WSB1, WWP1, WWTR1, YWHAE, ZCCHC24, ZDHHC17, ZEB1, ZFHX3, ZFP36L1, ZFP36L2, ZFR, ZFYVE16, ZNF207, ZNF430, ZNF432, ZYX

Column: srep23035-s2.xls-Supplementary_Table_S3B-Supplementary_Table_S3B_Summary_of_ER-MGs_in_the_ER-MGIN_in_breast_cancer
Caption: Supplementary Table S3
Genes (584): A2M, AACS, ABHD17A, ABI1, ABL1, ACIN1, ACKR1, ACTB, ACTL8, ACTN1, ACTR6, ADAM12, ADAP2, ADGRL4, ADH1B, ADIPOQ, AEBP1, AIDA, AIMP1, AKAP12, AKR1B1, AKR1C1, AKR1C2, AKT3, ALDH1A3, ALDH6A1, ANXA1, ANXA4, AP1M2, APLP1, AR, ARF1, ARF4, ARFGEF2, ARHGAP15, ARID5B, ARL4A, ARL6IP1, ARMC1, ATF1, ATP5MC2, ATP6AP2, ATP6V0D1, ATP6V1C1, ATP7A, ATR, BAG1, BAZ2B, BCL11A, BRD4, BTAF1, C1R, C1S, C3, C7, CAD, CAPNS1, CAPRIN1, CAV1, CAV2, CAVIN1, CAVIN3, CCDC25, CCL19, CCND2, CCNL2, CCPG1, CCS, CD19, CD247, CD46, CDC34, CDC73, CDH11, CDH3, CDK17, CETN3, CFD, CFDP1, CFH, CFI, CGA, CH25H, CHCHD7, CHMP5, CHRDL1, CIDEA, CIDEC, CILP, CLDN3, CLEC2B, COL14A1, COL3A1, COL4A2, COL6A3, COL8A2, COPA, COX17, CPVL, CRIP2, CRISPLD2, CRK, CRYAB, CSE1L, CSF2RB, CTBP1, CTSK, CX3CL1, CXCL12, CXCL9, CYP1B1, DAB2, DCN, DCTN1, DDR1, DEAF1, DNASE2, DNM2, DOCK2, DPM2, DPT, DPYSL3, DROSHA, DSCC1, DSE, DVL3, DYRK2, ECM2, EFR3A, EHMT2, EIF2S3, EIF4E2, ELN, ELOC, ELOVL1, EMP1, ENPP2, ENY2, ERI2, ESPL1, ETV5, EXOC1, F13A1, FABP4, FABP5, FABP7, FAM13A, FAM20B, FAP, FAS, FASN, FASTKD3, FBLN1, FBLN2, FBLN5, FEN1, FERMT2, FEZ1, FGFBP1, FHL1, FLRT2, FMR1, FRZB, FUS, FXYD5, FXYD6, FYN, FZD4, FZD7, G0S2, G6PC3, GAA, GABRP, GANAB, GAPDH, GAR1, GBP1, GCN1, GDE1, GEM, GGA2, GGCX, GLS, GNA11, GNG11, GOLGA2, GPAA1, GPD1, GPM6B, GPNMB, GPS2, GPX4, GPX7, GRAMD2B, GRPEL1, GSN, GSS, GZMK, HACD3, HAGH, HEATR1, HECA, HEG1, HERC2, HGS, HHAT, HLA-E, HMG20B, HNRNPC, HNRNPUL1, HOXA5, HSD17B11, HSPBAP1, HTRA1, ICAM2, ID3, ID4, IDO1, IDUA, IFRD1, IFT38, IFT57, IGF1, IGFBP2, IGL, IL1R1, ISG20L2, ISLR, ITGA7, ITGBL1, ITIH5, ITM2A, JAM2, JAM3, JCHAIN, JUP, KCTD12, KIT, KLF10, KLF11, KLF6, KLHDC3, KLHL2, KLRK1, KRT14, KRT17, KRT5, KRT8, LAMA2, LAMA4, LAMB1, LARP1, LDB2, LETM1, LGALS3, LGALS8, LHFPL6, LITAF, LMO2, LPAR1, LPCAT3, LPIN1, LPL, LRP1, LRRC15, LRRC17, LRRC41, LSM5, LTB, LTBP2, LTN1, LUM, LY96, MALL, MAN1B1, MAP4K1, MARCHF7, MARF1, MBNL1, MCUB, MDFIC, MED13L, MEF2C, MEN1, MFAP2, MFAP4, MFAP5, MIA, MME, MMP2, MMUT, MPDU1, MPHOSPH8, MRPL13, MRPL15, MRPL58, MRPS12, MRPS18A, MRPS28, MSN, MT1X, MTO1, MTUS1, MUC1, MXRA8, MYH11, MYLK, NBEAL2, NBL1, NBPF10, NDN, NDRG2, NEK7, NFYC, NINJ2, NIPBL, NOL11, NPC2, NPM1, NR4A1, NRN1, NSFL1C, NTAQ1, NTHL1, NUAK1, NUCB1, NUP133, NUP54, NXN, NXT2, OGDH, OLFML1, OMD, OPA1, P2RX4, P3H4, P4HB, P4HTM, PABPN1, PALMD, PAWR, PAXBP1, PCBP2, PCOLCE, PDGFRA, PDGFRL, PEA15, PELI1, PFDN4, PHACTR4, PHF11, PI4KB, PIAS1, PIK3CD, PIKFYVE, PILRB, PKP3, PLAUR, PLD3, PLEKHF2, PLIN1, PLPP1, PLPP3, PLS3, PLSCR4, PLXNB1, PMS1, PNRC1, POGK, POLR1C, POLR2K, POLR3C, POLR3K, PPIC, PPP1CB, PPP1R12A, PPP1R1A, PPP2R1A, PPP2R2A, PPWD1, PRKAB1, PRKCD, PRKCSH, PRKD3, PRMT1, PRNP, PROS1, PRPF18, PRPF4, PRRC2A, PSAP, PSMC3, PTGER4, PTGIS, PTN, PTOV1, PTPRCAP, PTPRF, PUM1, PVRIG, RAB1A, RAD54B, RAE1, RALGDS, RAPGEF2, RARRES1, RARRES2, RASL12, RBM4, RBM5, RBM7, RCAN2, RCBTB2, RCHY1, RECQL, REPS2, REXO2, RFNG, RGL1, RGS2, RHOC, RIDA, RIOK3, RLBP1, RMDN1, RND3, RNF111, RNF144A, RNPEP, RPL10, RRS1, RSU1, S100A10, SAC3D1, SCARB2, SCPEP1, SCYL3, SDC1, SEPTIN11, SERF2, SERPINB9, SERPINE1, SERPINE2, SERPINF1, SERPING1, SFRP1, SFXN1, SGCE, SHB, SHC1, SIAH2, SIRPA, SLC17A5, SLC29A1, SLC2A4RG, SLC39A14, SLC43A3, SLC44A4, SLC5A3, SLIT2, SLIT3, SMARCA2, SMARCC1, SMC3, SMNDC1, SMS, SNAI2, SNRNP25, SNRPB, SNX4, SOBP, SOCS5, SOD2, SORBS1, SORBS3, SOX10, SPAG5, SPARC, SPARCL1, SPHK1, SPINT1, SPOCK1, SPOCK2, SPON1, SPON2, SPTAN1, SPTLC2, SRPX, SSPN, ST3GAL1, ST6GAL1, STAMBP, STAT3, STAT4, STAU2, STK17A, STX7, SVEP1, SYNM, TACC1, TACSTD2, TAX1BP3, TBC1D17, TBL3, TBX19, TCF7L2, TDG, TFAP2A, TFDP1, TFRC, TGFB1, TGFBR2, TGS1, THBS2, THBS3, TIMM44, TLE3, TLE5, TLN1, TMEM123, TMEM132A, TMEM168, TMEM204, TMEM70, TNFAIP6, TNFRSF1B, TNS1, TOMM22, TP53I11, TPM4, TRAPPC10, TRAPPC6A, TRMT11, TSN, TSPAN7, TUBB6, TUBGCP3, TUG1, TWF1, TXN2, TYW2, UBA2, UBE2E3, UBE2G2, UBQLN2, UBXN7, UCHL3, UPF2, UQCRB, USP3, USP7, UTP14C, VASP, VDAC1, VEGFC, VIM, VPS13B, VPS33B, VPS4B, VRK1, VWF, WDR11, WIPF1, WSB1, WWP1, WWTR1, YWHAE, ZCCHC24, ZDHHC17, ZEB1, ZFAND6, ZFHX3, ZFP36L1, ZFP36L2, ZFR, ZFYVE16, ZKSCAN1, ZNF207, ZNF430, ZNF432, ZNF688, ZNF7, ZNF706, ZYX

Column: srep23035-s4.xls-Supplementary_Table_S6A-Supplementary_Table_S6A_ER-MRTPs_in_the_ER-MGIN_in_ovarian_cancer
Caption: Supplementary Table S6
Genes (1179): ABCF2, ABL1, ACBD3, ACTG1, ACTL8, ACTR2, ACTR3, ADAM10, ADAM17, ADAM22, ADAR, ADD3, ADGRA2, ADH5, ADNP, AHCY, AHCYL1, AHNAK, AHSA1, AIMP1, AKR1A1, ALDOA, ALG5, ALMS1, ANAPC13, ANP32E, ANXA1, ANXA11, ANXA2, ANXA5, ANXA7, AP3S1, APEX1, APH1A, APLP2, AQP6, ARCN1, ARF1, ARF5, ARHGAP1, ARHGAP29, ARHGEF28, ARID1A, ARID4B, ARL4C, ARL5A, ARL6IP1, ARL8B, ARMCX2, ARPC2, ARPC3, ARPC5, ARPC5L, ARPP19, ASNSD1, ASS1, ATIC, ATP13A1, ATP1A1, ATP1B3, ATP2A2, ATP5F1A, ATP5F1B, ATP5F1C, ATP5F1E, ATP5MC2, ATP5PB, ATP5PD, ATP5PF, ATP5PO, ATP6AP1, ATP6V0C, ATP6V0D1, ATP6V0E1, ATP6V1D, ATP6V1F, ATP6V1G1, ATP6V1H, ATXN10, AUP1, AURKAIP1, AVPR1B, AZIN1, B2M, B4GALT5, BAG3, BAG6, BANF1, BCAN, BCL2L1, BCLAF1, BEX3, BHLHE40, BIRC2, BLCAP, BMP4, BMP7, BRD2, BRD4, BRF2, BSCL2, BSG, BTBD1, BUD23, BZW1, CA9, CADM3, CALM1, CALM2, CALR, CAMSAP2, CAP1, CAPN10, CAPN2, CAPZA1, CAPZA2, CAPZB, CARS1, CBX3, CCDC47, CCDC92, CCNC, CCNG1, CCNH, CCNI, CCS, CCT3, CCT4, CCT5, CCT6A, CCT7, CCT8, CD164, CD46, CD47, CD59, CD6, CD63, CD74, CD81, CD9, CDC42, CDC42EP4, CDC42SE1, CDC5L, CDH1, CDIPT, CDK1, CDK2AP1, CDV3, CEACAM3, CEBPB, CELF1, CEPT1, CETN2, CFDP1, CFI, CGA, CHCHD2, CHERP, CHMP2A, CHMP5, CHRNB2, CIAO2B, CIB1, CILP, CISH, CLDN17, CLDN3, CLIC1, CLNS1A, CLTA, CLTC, CMPK1, CMTM6, CNBP, CNOT2, CNOT7, CNP, CNPY2, COL4A2, COL6A2, COMMD4, COMT, COPA, COPB1, COPB2, COPE, COPG1, COPS2, COPS5, COPS6, COPS7A, COPS8, COX5A, COX5B, COX6A1, COX6B1, COX6C, COX7A2, COX7A2L, COX7B, COX8A, COXFA4, CPNE3, CRAT, CRCP, CREG1, CRIP2, CSDE1, CSNK1A1, CSNK1D, CSNK2B, CST3, CSTB, CTBP1, CTBP2, CTCF, CTNNA1, CTNNB1, CUL1, CUL3, CUL4B, CUTA, CXADR, CYCS, CYFIP1, CYP27A1, CYP3A4, CYP4A11, CYTH4, DAG1, DAP3, DBI, DCXR, DDOST, DDX1, DDX18, DDX3X, DDX41, DDX5, DECR1, DENR, DHX9, DIABLO, DLD, DNAH3, DNAJA1, DND1, DNTTIP2, DPF2, DPM1, DSG2, DST, DUSP6, DUT, DXO, DYNC1H1, DYNC1I2, DYNLL1, DYNLRB1, DYNLT3, DYRK1A, EBAG9, EDA, EDF1, EEF1A1, EEF1B2, EEF1D, EEF1G, EFEMP1, EFR3A, EGFR, EID1, EIF1, EIF1B, EIF2AK1, EIF2B1, EIF2S2, EIF3A, EIF3E, EIF3H, EIF3I, EIF3K, EIF3M, EIF4A1, EIF4A2, EIF4A3, EIF4G1, EIF4G2, EIF4H, ELAVL1, ELOB, ELOC, ELOVL5, EMC3, EMC6, EPCAM, EPS15L1, ERBIN, ERGIC3, ERH, ERP44, ESD, ESR1, ETFA, EWSR1, EXOC7, EXOSC7, EZR, FAF1, FAM120A, FAM153A, FAM3C, FAU, FBL, FBXO42, FCMR, FDFT1, FDPS, FEZ2, FIBP, FKBP1A, FKBP3, FKBP9, FMO4, FMR1, FNDC4, FNTA, FSCN3, FTL, FTO, FUCA1, FUS, FUT6, FXR1, G3BP1, G3BP2, GABARAP, GALNT2, GANAB, GCC1, GFOD2, GFPT1, GJA1, GLI3, GLO1, GLP1R, GLUD1, GNAI3, GNAQ, GNB2, GNG10, GNG5, GNL3, GNS, GOLGA5, GOLGA7, GOLPH3, GOLPH3L, GORASP2, GPBP1L1, GPI, GPRIN2, GPS1, GPX4, GRIP2, GRK6, GRN, GRWD1, GSPT1, GSTK1, GSTM4, GSTM5, GSTP1, GTF2A2, GTF2H5, GTF3A, GTPBP1, GTPBP4, GUSB, GYG1, GYPB, H1-10, HADHB, HAX1, HDAC1, HDAC2, HDDC2, HEBP2, HECW1, HERPUD1, HFE, HHLA1, HIF1A, HIGD1A, HLA-A, HLA-B, HLA-C, HLA-F, HLA-G, HMG20B, HMGB1, HMGB2, HMGN1, HMGN2, HMGN3, HMX1, HNF1B, HNRNPA1, HNRNPA2B1, HNRNPA3, HNRNPAB, HNRNPC, HNRNPD, HNRNPDL, HNRNPH3, HNRNPK, HNRNPL, HOXC11, HPRT1, HSD17B12, HSD17B4, HSP90AA1, HSPA4, HSPA5, HSPB1, HSPE1, HUWE1, HYOU1, IARS1, IARS2, ICOSLG, IDH1, IDH2, IDH3G, IFI16, IFITM1, IFITM2, IFITM3, IFNGR1, IFNGR2, IFT25, IFT46, IFT52, IFT57, IGFBP2, IKBKE, IL11, IL6ST, ILF2, ILF3, IMPDH2, INPP5D, IP6K1, IQGAP1, IRAG2, IRF9, ISCU, ITGAV, ITGB1, ITM2B, JAK1, JAK3, JTB, JUND, KANK2, KARS1, KCMF1, KCTD12, KCTD2, KDM3A, KDM3B, KEAP1, KHSRP, KIDINS220, KIF5B, KLF7, KLHDC10, KLHDC2, KMT2A, KPNA2, KPNB1, KRAS, KRCC1, KRT19, KRT8, KRTAP5-8, KTN1, KYNU, LAMC1, LAMP1, LAMTOR5, LAP3, LAPTM4A, LAPTM4B, LDHA, LDHB, LEPROT, LGALS1, LGALS3, LGALS3BP, LILRB3, LIMS1, LMO4, LRBA, LRCH4, LRP10, LRPPRC, LRRC47, LRRC59, LRRC8D, LSM1, LSM14A, LSM5, LSR, LTA4H, LTBP3, LY6E, LYPLA1, MACROH2A1, MAEA, MAGED1, MAGOH, MAP3K19, MAPK1IP1L, MAPRE1, MARCHF6, MAT2A, MAT2B, MATR3, MBNL1, MBOAT2, MCM6, MCTS1, MDH1, MDH2, MDK, MEAF6, MED28, MEF2A, MEIS1, MEN1, METTL3, METTL5, MFSD1, MICU2, MID2, MIF, MKRN1, MLF2, MMADHC, MME, MOAP1, MORF4L1, MORF4L2, MPP2, MPRIP, MRFAP1L1, MRPL13, MRPL15, MRPL20, MRPL22, MRPL3, MRPL39, MRPL46, MRPL49, MRPS7, MSH6, MSN, MSRB2, MTA1, MTCH1, MTDH, MTHFD2, MTIF2, MTMR9, MTX2, MXRA7, MYBPC3, MYCBP, MYH9, MYL12B, MYL6, MYO19, MYO1C, MYO7A, MYO9A, MZT2A, NAA38, NAA50, NACA, NANS, NARS1, NASP, NAT9, NBN, NCBP2, NCKAP1, NCOA2, NCOA4, NCOA6, NCOR2, NCR2, NDFIP1, NDUFA1, NDUFA10, NDUFA2, NDUFA3, NDUFA6, NDUFA7, NDUFA8, NDUFAB1, NDUFAF3, NDUFB1, NDUFB11, NDUFB4, NDUFB6, NDUFB8, NDUFC1, NDUFC2, NDUFS3, NDUFS8, NDUFV1, NDUFV2, NEK11, NEK7, NELFCD, NFE2L2, NGRN, NHP2, NIPA2, NIPAL2, NIPSNAP2, NOD1, NOL11, NOL7, NOLC1, NOP10, NOP53, NOS1AP, NOTCH2, NPM3, NPTN, NR6A1, NSA2, NSL1, NUCKS1, NUCLEOLIN, NUP153, NUP43, NUP62, NUP85, NUSAP1, NUTF2, NXF1, NXPH3, OCA2, ODC1, OLA1, OLFM1, OPHN1, OSBPL9, OTUB1, P4HB, PABPC1, PABPC3, PABPC4, PAICS, PAPOLA, PAPPA2, PAPSS1, PARP1, PARP16, PBX1, PCBP1, PCBP2, PCMT1, PCNP, PDCD10, PDCD11, PDCD4, PDCD6, PDCD6IP, PDGFC, PDHB, PDIA3, PDIA6, PDLIM5, PDXDC1, PEBP1, PEF1, PFDN2, PFDN5, PFN1, PGAM1, PGF, PGLS, PGM1, PHB2, PHF11, PICALM, PIDD1, PIGF, PITRM1, PKM, PLAAT4, PLCD1, PLIN1, PLTP, PLXNB2, PNMA1, PNMA8A, POLR1B, POLR1D, POLR2B, POLR2E, POLR2G, POLR2H, POLR2I, POLR2J, POLR2K, POLR2L, POMP, POR, PPA1, PPDPF, PPIA, PPIB, PPP1CA, PPP1CB, PPP1CC, PPP2CA, PPP2CB, PPP4C, PPP4R1, PRDX1, PRDX2, PRDX4, PRDX6, PRKCI, PRKCSH, PRMT1, PRPF40A, PRPH, PRR13, PSAP, PSENEN, PSMA1, PSMA2, PSMA3, PSMA4, PSMA6, PSMA7, PSMB4, PSMB5, PSMB6, PSMB7, PSMC1, PSMC2, PSMC5, PSMD1, PSMD11, PSMD14, PSMD2, PSMD4, PSMD6, PSME4, PSMG2, PTBP1, PTCD3, PTGES3, PTK2, PTOV1, PTP4A2, PTPN11, PTTG1IP, PUM2, RAB11A, RAB1A, RAB2A, RAB36, RAB3GAP1, RAB5A, RAB6A, RAB6B, RAB7A, RAB8A, RABGAP1, RABGGTB, RACGAP1, RACK1, RAD23B, RAF1, RAP1B, RB1CC1, RBBP4, RBBP7, RBM10, RBM14, RBM23, RBM39, RBM42, RBMS1, RBMX, RDX, REEP5, REST, RET, RETREG2, REXO2, RGS10, RHEB, RIOK3, RNASET2, RNF11, RNF122, RNF139, RNF4, RNF7, RNH1, RNPEP, RNPS1, RO60, ROCK1, RPA1, RPF1, RPIA, RPL13, RPL13A, RPL14, RPL15, RPL18, RPL19, RPL22, RPL23, RPL27, RPL28, RPL29, RPL30, RPL35A, RPL36, RPL36A, RPL36AL, RPL37, RPL5, RPL6, RPL7, RPL8, RPLP0, RPLP1, RPLP2, RPN1, RPN2, RPS10, RPS14, RPS15, RPS15A, RPS16, RPS19, RPS20, RPS23, RPS24, RPS25, RPS26, RPS27, RPS27L, RPS29, RPS3, RPS4X, RPS8, RPS9, RRAGA, RREB1, RSRC2, RTL8C, RTN3, RTN4, S100A10, S100A11, S100A6, SARAF, SCAMP1, SCNN1A, SCP2, SDCBP, SDHA, SEC13, SEC24C, SEC31A, SEC61A1, SEC61B, SEC61G, SEC62, SEMA4F, SEMA4G, SEPHS2, SEPTIN7, SERBP1, SERF2, SERP1, SERPING1, SETD5, SF1, SF3B1, SF3B2, SF3B5, SFPQ, SFTPB, SH3BGRL, SH3BGRL3, SH3BP2, SHC1, SIVA1, SKIC8, SKP1, SLBP, SLC17A7, SLC22A14, SLC25A16, SLC25A3, SLC25A6, SLC30A3, SLC35E1, SLC38A2, SLC39A6, SMAD2, SMAP1, SMARCB1, SMG7, SNRNP200, SNRPA1, SNRPB, SNRPB2, SNRPD1, SNRPD2, SNRPE, SNRPF, SNRPG, SNU13, SNX11, SOD1, SON, SORD, SOX17, SP3, SPATS2L, SPCS1, SPCS3, SPEN, SPG21, SPINT2, SPMAP2, SPTAN1, SPTBN1, SPTLC1, SQLE, SQSTM1, SRP14, SRP72, SRP9, SRPRA, SRPRB, SRRM1, SRSF3, SRSF5, SRSF7, SRSF8, SSB, SSBP1, SSR1, SSR2, SSR4, ST13, ST7, STAG2, STARD7, STAT3, STAU1, STIP1, STK24, STK38, STRADA, STRAP, STUB1, SUCLG1, SUCLG2, SUMO1, SUMO3, SUZ12, SVEP1, SYNCRIP, SYNGR2, TAC3, TAF1D, TALDO1, TAOK1, TAPBP, TARS1, TAX1BP1, TAX1BP3, TBCA, TBCB, TBXA2R, TCAF1, TCEA1, TCEAL9, TCP1, TCTN2, TECR, TEK, TESK2, TFAP4, TFG, TFRC, TGIF1, TGOLN2, THOC7, TIMCC, TIMM17A, TIMP1, TJP1, TKT, TLE5, TM2D3, TM9SF1, TM9SF3, TMA7, TMCO1, TMED10, TMED2, TMED9, TMEM123, TMEM134, TMEM147, TMEM70, TMEM87A, TMPRSS15, TMSB10, TMX2, TNFRSF1A, TNS1, TNS3, TOB1, TOP1, TOP2B, TPD52, TPD52L2, TPI1, TPM1, TPRKB, TPT1, TRA2B, TRAPPC4, TRIM28, TRIP12, TRIP6, TRMT112, TSC22D1, TSEN34, TSN, TSPAN3, TSPAN32, TSPYL1, TTC3, TTR, TUB, TUBA1B, TUBA1C, TUBB, TUBB3, TUBB4B, TUFM, TUG1, TWF1, TXN, TXNDC15, TXNL1, TXNL4A, TXNL4B, TXNRD1, U2SURP, UAP1, UBA1, UBA2, UBA52, UBAP1, UBC, UBE2A, UBE2D2, UBE2D3, UBE2E1, UBE2E3, UBE2G1, UBE2I, UBE2M, UBE2NL, UBE2O, UBE2Q1, UBE2S, UBE4A, UBP1, UBR4, UFC1, UGP2, UNC50, UQCR10, UQCRB, UQCRC1, UQCRQ, USP1, USP14, USP22, USP33, USP9X, UTP18, UXT, VAMP8, VAPA, VBP1, VCL, VCP, VDAC1, VDAC2, VEZF1, VGLL4, VOPP1, VPS26A, VPS28, VPS35, VTI1B, WAC, WDR1, WDR13, WDR26, WDR45, WDR45B, WFDC2, WNT10B, WT1, WWP2, WWTR1, XDH, XPO1, XRCC5, YBX1, YBX3, YIF1A, YIPF3, YME1L1, YPEL5, YTHDC1, YTHDF2, YTHDF3, YWHAB, YWHAQ, YY1, YY1AP1, ZBED5, ZBTB43, ZC3H11A, ZC3H4, ZFAND3, ZFAND6, ZFC3H1, ZFP36L1, ZFP36L2, ZFR, ZKSCAN3, ZMIZ1, ZMPSTE24, ZNF207, ZNF236, ZNF324, ZNF410, ZNF574, ZNF638, ZNF706, ZNF747

Column: srep23035-s4.xls-Supplementary_Table_S6A-Unnamed_1
Caption: Supplementary Table S6
Genes (1115): ABL1, ACBD3, ACLY, ACOT13, ACSL3, ACTA2, ACTG1, ACTL8, ACTR2, ACTR3, ADAM10, ADAM22, ADAR, ADD1, ADD3, ADNP, ADRM1, AHCY, AHCYL1, AHNAK, AHSA1, AKR1A1, AKT1, ALDH9A1, ALDOA, ALG5, ANAPC13, ANP32A, ANXA1, ANXA2, ANXA5, ANXA7, AP2M1, AP3D1, AP3S1, APEH, APEX1, APLP2, AQP6, ARCN1, ARF1, ARF3, ARF5, ARFGEF1, ARHGAP1, ARHGDIB, ARID1A, ARL4C, ARL5A, ARL6IP1, ARL6IP5, ARL8B, ARMCX2, ARPC2, ARPC3, ARPC5, ARPP19, ARVCF, ATF4, ATIC, ATP1B1, ATP1B3, ATP2A2, ATP2B4, ATP5F1A, ATP5F1B, ATP5F1C, ATP5F1E, ATP5MC2, ATP5MC3, ATP5PB, ATP5PD, ATP5PF, ATP5PO, ATP6AP1, ATP6V0B, ATP6V0C, ATP6V0E1, ATP6V1D, ATP6V1F, ATXN10, AVPR1B, AZIN1, B2M, BAG5, BAG6, BANF1, BCAN, BCAP31, BCL2L1, BCL6, BCLAF1, BEX3, BHLHE40, BIRC2, BLCAP, BMP4, BMP7, BRD3, BRD4, BSCL2, BSG, BUD23, BZW1, CA9, CADM3, CALM1, CALM2, CALR, CANX, CAP1, CAPN2, CAPNS1, CAPRIN1, CAPZA1, CAPZA2, CAPZB, CARS1, CBX1, CBX3, CCNC, CCNI, CCT3, CCT4, CCT6A, CCT7, CCT8, CD4, CD46, CD48, CD55, CD59, CD6, CD63, CD74, CD81, CD9, CD99, CDC5L, CDH1, CDIPT, CDK2AP1, CDK4, CDKN1B, CDV3, CEACAM3, CEBPB, CEBPD, CELF1, CETN2, CFI, CGA, CHD4, CHERP, CHMP2A, CHRNB2, CIB1, CKS2, CLDN3, CLIC1, CLIC4, CLNS1A, CLSTN1, CLTA, CLTC, CMPK1, CNBP, CNIH1, CNOT2, CNOT7, CNP, CNPY2, COL4A2, COMT, COPA, COPB1, COPB2, COPE, COPG1, COPS2, COPS5, COPS6, COPS7A, COPS8, COX4I1, COX5A, COX5B, COX6A1, COX6B1, COX6C, COX7A2L, COX7B, COX8A, CPNE3, CRAT, CRCP, CREBL2, CREG1, CRIP2, CSDE1, CSNK1A1, CSNK1D, CSNK2B, CST3, CSTB, CTBP1, CTBP2, CTCF, CTNNA1, CTNNB1, CTSB, CTTN, CUL1, CUL3, CUL4B, CUTA, CYFIP1, CYP3A4, CYP4A11, DAD1, DAG1, DAP3, DARS1, DBI, DDOST, DDR1, DDX1, DDX18, DDX3X, DDX42, DDX5, DECR1, DEK, DHX16, DHX9, DIAPH1, DMTF1, DNAJA1, DNAJB1, DNTTIP2, DPF2, DPM1, DPYSL3, DRAP1, DRP2, DST, DSTN, DUSP6, DUT, DYNC1I2, DYNLL1, DYNLRB1, DYNLT1, DYNLT3, DYRK1A, EAPP, ECHS1, EDA, EDF1, EEF1D, EEF1G, EEF2, EFCAB14, EFNB3, EGFR, EID1, EIF1, EIF1B, EIF2AK1, EIF2AK2, EIF2B1, EIF2S2, EIF3A, EIF3E, EIF3F, EIF3G, EIF3H, EIF3I, EIF3K, EIF3M, EIF4A1, EIF4A2, EIF4A3, EIF4G1, EIF4G2, EIF4H, EIF5A, EIF6, ELAVL1, ELOA, ELOB, ELOC, ELOVL5, ENO1, ENSA, EPAS1, EPCAM, EPRS1, ERBIN, ERGIC3, ERH, ERP29, ERP44, ESD, ESR1, ETFA, EWSR1, EXOC7, EXOSC7, EZR, FAF1, FAM120A, FAM153A, FAM3C, FAU, FBL, FDPS, FEZ2, FIBP, FKBP1A, FKBP3, FLNA, FMO4, FNDC4, FNTA, FSCN3, FTL, FUCA1, FUS, FUT6, FXR1, G3BP1, G3BP2, GABARAP, GALNT2, GANAB, GAPDH, GFOD2, GFPT1, GJC2, GLO1, GLP1R, GLUD1, GM2A, GNAI3, GNAQ, GNAS, GNB1, GNB2, GNG10, GNG5, GNL3, GOLPH3, GORASP2, GPI, GPRC5B, GPRIN2, GPX1, GPX4, GRK6, GRN, GSTK1, GSTM4, GSTO1, GSTP1, GTF2A2, GTF3A, GTPBP4, GUK1, GUSB, GYG1, GYPB, H1-10, H2AX, H2AZ1, H2AZ2, HADHB, HARS1, HAUS5, HAX1, HCFC1, HDAC1, HDAC2, HDDC2, HDLBP, HEBP2, HECW1, HEXA, HEXB, HEY1, HFE, HIF1A, HINT1, HK1, HLA-A, HLA-B, HLA-C, HMGB1, HMGB2, HMGN1, HMGN2, HMGN3, HMX1, HNF1B, HNRNPA0, HNRNPA1, HNRNPA2B1, HNRNPA3, HNRNPAB, HNRNPC, HNRNPD, HNRNPDL, HNRNPH1, HNRNPH3, HNRNPK, HNRNPL, HNRNPM, HNRNPU, HOXC11, HPRT1, HSD17B12, HSD17B4, HSP90AA1, HSP90B1, HSPA4, HSPA5, HSPB1, HSPD1, HSPE1, HSPH1, HTRA2, HUWE1, HYOU1, IARS1, ICOSLG, IDH1, IDH2, IDH3B, IFFO1, IFI16, IFI27, IFITM1, IFITM2, IFITM3, IFNGR1, IFNGR2, IFT20, IFT25, IGFBP2, IKBKE, IL11, IL13RA1, IL6ST, ILF2, ILF3, IMMT, IMP4, IMPDH2, ING4, IP6K1, IPO7, IPO9, IQGAP1, IRAG2, IRF9, ISCU, ITGAV, ITGB1, ITM2B, ITPR3, JAK1, JAK3, JTB, JUNB, JUND, KARS1, KCMF1, KCTD12, KCTD2, KDELR2, KDM3A, KDM3B, KDM5C, KEAP1, KHDRBS1, KHSRP, KIF5B, KLF10, KLF7, KLHDC10, KMT2A, KPNB1, KRAS, KRT18, KRT19, KRT8, KRTAP5-8, KTN1, KYNU, LAMC1, LAMP1, LAMTOR5, LAPTM4A, LAPTM4B, LASP1, LDHA, LDHB, LEPROT, LGALS1, LGALS3, LGALS3BP, LIMS1, LMO4, LRBA, LRP10, LRPPRC, LRRC32, LRRC47, LSM1, LSM14A, LSM5, LSR, LTA4H, MACROH2A1, MAEA, MAFB, MAGED1, MAP4, MAPK1IP1L, MAPKAPK2, MAPRE1, MARCHF6, MARCKS, MAT2A, MATR3, MBD1, MBNL1, MCL1, MCM6, MCTS1, MDH1, MDH2, MED13, MEIS1, MEN1, METTL3, METTL5, MFSD1, MGAT2, MGST3, MID2, MIF, MKRN1, MLF2, MME, MORF4L2, MPHOSPH10, MPP2, MPRIP, MRPL3, MSH6, MSN, MSRB2, MTA1, MTDH, MTIF2, MTMR9, MTX2, MYBPC3, MYCBP, MYH9, MYL12A, MYL6, MYO7A, MYO9A, MYOF, NAA50, NACA, NAE1, NAP1L1, NARS1, NASP, NBN, NBR1, NCBP2, NCKAP1, NCOA2, NCOA4, NCOA6, NCOR2, NCR2, NDFIP1, NDUFA1, NDUFA10, NDUFA2, NDUFA3, NDUFA6, NDUFAB1, NDUFAF3, NDUFB1, NDUFB4, NDUFB5, NDUFB8, NDUFC1, NDUFS3, NDUFS8, NDUFV1, NEK7, NELFCD, NET1, NFE2L2, NFYC, NGRN, NHP2, NIPA2, NIPSNAP2, NISCH, NME1, NOD1, NOL7, NOLC1, NOP56, NOS1AP, NOSIP, NOTCH2, NPC2, NPTN, NR6A1, NRIP1, NSA2, NUCB1, NUCLEOLIN, NUDC, NUMA1, NUP153, NUP62, OAZ1, OBSL1, OCA2, ODC1, OLFM1, OTUB1, P4HB, PABPC1, PABPC3, PABPC4, PAFAH1B1, PAICS, PAM, PAPOLA, PAPPA2, PARK7, PARP1, PBX1, PCBP1, PCBP2, PCMT1, PCNA, PDHA1, PDHB, PDIA3, PDIA6, PEA15, PEBP1, PFDN5, PFN1, PGAM1, PGM1, PHB1, PHB2, PICALM, PIDD1, PIGF, PITRM1, PKM, PLCD1, PLEK, PLIN1, PLOD2, PLTP, PLXNB2, PNMA1, POLD2, POLR2G, POLR2I, POLR2J, POMP, POR, PPA1, PPIA, PPIB, PPM1G, PPP1CA, PPP1CB, PPP1CC, PPP1R14B, PPP2CA, PPP2CB, PPP4C, PPP4R1, PPP6C, PPT1, PRDX1, PRDX2, PRDX6, PRKCSH, PRKD2, PRMT1, PRNP, PRP4K, PRPF8, PSAP, PSMA1, PSMA3, PSMA4, PSMA7, PSMB1, PSMB2, PSMB3, PSMB4, PSMB5, PSMB6, PSMB7, PSMC1, PSMC2, PSMC5, PSMD1, PSMD2, PSMD4, PSMD6, PSMD7, PSMD8, PSME4, PTBP1, PTDSS1, PTGES3, PTK2, PTOV1, PTP4A2, PTPN11, PTTG1IP, PUM2, PWP1, RAB11A, RAB13, RAB1A, RAB2A, RAB36, RAB5A, RAB5B, RAB6A, RAB7A, RAB8A, RABGAP1, RABGGTB, RACK1, RAD21, RAD23A, RAD23B, RAF1, RAN, RANBP1, RAP1B, RARS1, RASA1, RB1CC1, RBBP7, RBM39, RBM42, RBMX, REEP5, RERE, REST, RET, REXO2, RFC4, RHEB, RHOA, RHOC, RIOK3, RNASET2, RNF11, RNF122, RNH1, RNPEP, RNPS1, RO60, ROCK1, RPA1, RPL11, RPL13, RPL13A, RPL14, RPL18, RPL19, RPL22, RPL23, RPL24, RPL27, RPL28, RPL29, RPL30, RPL35, RPL36, RPL36A, RPL36AL, RPL37, RPL4, RPL5, RPL6, RPL8, RPL9, RPLP0, RPLP1, RPLP2, RPN1, RPN2, RPS10, RPS13, RPS14, RPS15, RPS16, RPS19, RPS20, RPS23, RPS24, RPS25, RPS26, RPS27, RPS27A, RPS27L, RPS29, RPS4X, RPS5, RPS7, RRAGA, RRBP1, RREB1, RSRC2, RTL8C, RTN4, RYK, S100A10, S100A11, SAFB, SARAF, SCAMP1, SCNN1A, SCP2, SDCBP, SEC11A, SEC13, SEC24C, SEC31A, SEC61B, SEC61G, SEC62, SEPHS2, SEPTIN11, SEPTIN7, SERBP1, SERF2, SERP1, SERPING1, SERPINH1, SET, SF1, SF3A3, SF3B1, SF3B2, SFPQ, SFTPB, SH3BGRL, SH3GL1, SH3YL1, SHC1, SIAH1, SKIC8, SLBP, SLC17A7, SLC22A14, SLC25A16, SLC25A3, SLC25A5, SLC25A6, SLC30A1, SLC30A3, SLC39A6, SLC75A1, SMAD2, SMAP1, SMC1A, SMG7, SNRNP200, SNRNP70, SNRPA, SNRPA1, SNRPB2, SNRPD1, SNRPD2, SNRPD3, SNRPE, SNRPF, SNU13, SOD1, SON, SORD, SOX17, SP3, SPEN, SPG21, SPINT2, SPTAN1, SPTBN1, SPTLC1, SQSTM1, SRI, SRP14, SRP19, SRP72, SRP9, SRPRA, SRRM1, SRRT, SRSF11, SRSF2, SRSF5, SRSF7, SRSF9, SSB, SSBP1, SSR1, SSR2, SSR4, ST7, STAG2, STARD7, STAT3, STAU1, STK24, STK38, STRAP, STUB1, SUCLG2, SUMO1, SUMO2, SUMO3, SUN1, SUZ12, SYNCRIP, SYNGR2, TACC1, TAF10, TAF7, TALDO1, TAPBP, TARDBP, TARS1, TAX1BP1, TAX1BP3, TBC1D5, TBCA, TBCB, TBXA2R, TCEA1, TCEAL4, TCEAL9, TCP1, TCTN2, TECR, TFAP4, TFDP1, TFG, TFRC, TGIF1, TGOLN2, TIA1, TIMP1, TJP1, TKT, TM9SF1, TM9SF2, TM9SF3, TMBIM6, TMCO1, TMED10, TMED2, TMED9, TMEM106C, TMEM147, TMEM59, TMPRSS15, TMX2, TNFRSF1A, TNIP1, TOB1, TOMM20, TOP1, TOP2B, TOR1AIP1, TPD52, TPD52L2, TPI1, TPM1, TPT1, TRA2B, TRAM1, TRAPPC4, TRIB1, TRIM28, TRIP12, TRMT112, TSC22D1, TSEN34, TSNAX, TSPAN3, TSPAN31, TSPAN32, TSPO, TTC3, TTR, TUB, TUBA1B, TUBA1C, TUBB, TUBB3, TUBB4B, TUFM, TUG1, TWF1, TXN, TXNDC15, TXNL1, TXNL4A, TXNRD1, U2AF1, U2SURP, UBA1, UBA2, UBAC1, UBC, UBE2A, UBE2D2, UBE2D3, UBE2E1, UBE2E3, UBE2I, UBE2L3, UBE2Q1, UBE4A, UBP1, UBR4, UBXN1, UFC1, UGP2, UNC50, UQCR10, UQCR11, UQCRB, UQCRC1, UQCRQ, USP1, USP14, USP22, USP33, USP9X, UTP18, VAMP8, VAPA, VBP1, VCL, VCP, VDAC1, VDAC2, VEZF1, VIM, VOPP1, VPS26A, VTI1B, WAC, WDR1, WDR26, WDR45, WDR45B, WFDC2, WNT10B, WNT6, WSB2, WT1, XPO1, XRCC5, XRCC6, YBX3, YIF1A, YME1L1, YWHAB, YWHAE, YWHAQ, YY1, YY1AP1, ZBTB43, ZC3H4, ZFAND5, ZFP36L1, ZFP36L2, ZFR, ZKSCAN3, ZMPSTE24, ZNF146, ZNF207, ZNF236, ZNF410, ZNF611, ZNF706, ZNF747
